Paper: PMC4630784
Source: Rummagene, which extracts columns of genes from supplementary tables. Genes are given as human symbols even where the study used another organism, and not in the table's order.

Column: srep16119-s1.doc-3-Gene
Caption: Supplementary Information
Genes (37): ACE, CCL5, CCR2, CCR5, CD14, CD209, CXCL8, IFNG, IL10, IL12B, IL12RB1, IL13, IL18, IL1A, IL1B, IL2, IL4, IL4R, MBL2, OAS1, P2RX7, PTPN22, SFTPA1, SFTPC, SFTPD, SLC11A1, SP110, TGFB1, TIRAP, TLR1, TLR2, TLR4, TLR5, TLR6, TLR9, TNF, VDR

Column: srep16119-s1.doc-4-Gene; srep16119-s1.doc-4-Gene_1
Caption: Supplementary Information
Genes (35): ACE, CCL2, CCL5, CCR2, CCR5, CD14, CD209, CXCL8, IFNG, IL10, IL12B, IL12RB1, IL18, IL1A, IL1B, IL2, IL4, IL4R, MBL2, OAS1, P2RX7, PTPN22, SFTPA1, SFTPC, SFTPD, SLC11A1, TIRAP, TLR1, TLR2, TLR4, TLR5, TLR6, TLR9, TNF, VDR

Column: srep16119-s1.doc-5-Gene
Caption: Supplementary Information
Genes (31): ACE, CCL2, CCL5, CCR2, CCR5, CD14, CXCL8, IFNG, IL10, IL12B, IL12RB1, IL18, IL1B, IL2, IL4, IL4R, MBL2, OAS1, P2RX7, SFTPA1, SFTPC, SFTPD, SLC11A1, TIRAP, TLR1, TLR2, TLR4, TLR6, TLR9, TNF, VDR

Column: srep16119-s1.doc-6-Gene
Caption: Supplementary Information
Genes (32): ACE, CCL2, CCL5, CCR2, CCR5, CD14, CD209, CXCL8, IFNG, IL10, IL12B, IL12RB1, IL18, IL1A, IL1B, IL2, IL4, IL4R, MBL2, OAS1, P2RX7, PTPN22, SFTPC, SLC11A1, TLR1, TLR2, TLR4, TLR5, TLR6, TLR9, TNF, VDR
